Source: Rummagene, which extracts columns of genes from supplementary tables. Genes are given as human symbols even where the study used another organism, and not in the table's order.

Genes (5): C2 C3 C4A C5 C6
Column: main.nxml--Sustainable_Neighborhood_Criteria_obtained_consistency_ratio_CR_0_002
Caption: were adequate because they were found in the range of 0 to 0.003 (see **Tables 4**)  Results of pairwise comparisons among the CriteriaC1C2C3C4C5C6

Paper: PMC10597795
